Source: Rummagene, which extracts columns of genes from supplementary tables. Genes are given as human symbols even where the study used another organism, and not in the table's order.

Genes (494): ABL1, ACACB, ACTA1, ADAM9, ADAMTS1, ADCY4, ADIPOR1, AIF1, AIRE, AKAP6, AKT1, ALOX12B, APLNR, APOB, APOE, APP, APPL1, APPL2, AQP9, ARC, AREG, ARF1, ARFGAP1, ARFGAP2, ARHGEF5, ARL6IP1, ARRB1, ASAP1, ASAP3, ATF1, ATG3, ATM, ATP1A2, ATP1A3, ATP1B1, ATP1B2, ATP6V0E2, AURKA, AWAT1, B2M, BACE2, BACH1, BAD, BAG4, BBS4, BCL2, BCL2L1, BCL3, BEND3, BICD1, BIRC6, BLOC1S3, BMI1, BMP4, BMPR2, BPIFA1, BRSK1, BSX, C15orf62, C1GALT1C1, C5, CAB39, CABYR, CACNA1D, CACNA1F, CACNB4, CALCA, CALM1, CALM3, CARTPT, CAV1, CCDC22, CCDC88C, CCL3, CCNB1, CCR2, CD244, CD274, CD28, CD34, CD83, CDC26, CDK10, CDK16, CELSR3, CEP192, CERS2, CES2, CLEC6A, CNOT10, CNOT12, COL5A3, CRYAB, CRYL1, CSF2, CSNK1E, CTDNEP1, CTNNB1, CTSH, CUL4B, CXCL10, CXCL12, CYP27B1, CYP4F12, DAG1, DCHS1, DDOST, DDX3X, DEFB1, DEPDC5, DHODH, DHX33, DKC1, DLG3, DLG4, DLX1, DMAP1, DMRT1, DNM2, DNMT3A, DOCK1, DRC4, DRD2, DUSP6, DUSP9, DYNC1H1, EDEM2, EFNA4, EGFR, EGR3, EIF2AK3, EIF2B5, EIF3F, EIF4EBP2, EIF4G1, ELAC2, ELOVL3, ELP3, ENG, ENPP4, EPB41, ESR1, EVX1, EXO1, FABP1, FABP4, FAM9B, FBN2, FBXL7, FBXO45, FBXW8, FGF1, FGF2, FGFR2, FIS1, FKBP3, FLT1, FMO1, FOS, FOXC1, FOXD1, FSTL4, FYCO1, GAB1, GAL, GAP43, GAS6, GATA2, GBF1, GCG, GCH1, GDF9, GGA3, GHR, GHSR, GLI2, GNAI3, GNAT2, GPR35, GREM1, GRIN2B, GRIN2D, GSTP1, GTF2H4, GYPA, H1-10, H2BC11, H4C5, HCRT, HDAC9, HDGF, HEMK2, HEY1, HIPK2, HJV, HMGA1, HNF1A, HNF1B, HOXA10, HOXB3, HRAS, HRG, HSD17B13, HSP90AB1, HSPA1B, HTRA1, HYAL1, IAPP, IDH2, IDO1, IFIT1, IFNA1, IFNG, IFT20, IFT54, IFT70A, IFT80, IL12B, IL1A, IL2, IL23A, IL4R, IL9, ILK, INPP5J, INSR, IRF3, ISL1, ITGA2, JARID2, JMJD6, KAT2A, KCND2, KCNK3, KCTD7, KDM2B, KIF13A, KIF14, KITLG, KLB, KLF4, KMT2D, KRTAP22-1, LAMB2, LATS1, LCK, LETM1, LGI1, LMNA, LOX, LPIN1, LRFN2, LRP6, LRSAM1, LYG2, MAD1L1, MAK, MAN2B1, MAP3K10, MAP4K3, MAVS, MBNL1, MCOLN2, MDFI, MDN1, MECP2, MEF2A, METTL14, MEX3C, MIF, MNDA, MRI1, MRPS18C, MSX1, MTM1, MTNR1B, MYADM, MYEF2, MYH9, MYOC, NAA10, NAB2, NBN, NCK1, NCKAP1L, NDEL1, NDST1, NDUFS5, NEGR1, NEK1, NEURL1B, NFKB1, NGFR, NINJ1, NLGN1, NOCT, NOS1AP, NPPC, NPR3, NR0B1, NR1H4, NRF1, NRXN1, NTHL1, NTRK2, NUAK1, NUDT16L1, NUP210, NUP62, NXF2B, OC90, ODF2, OR14A16, OR14A2, OR5W2, OSTN, OTC, P2RX1, P2RY1, P2RY6, PAF1, PAIP2, PAK1, PASK, PAXIP1, PDK1, PDPK1, PGM1, PHLDB2, PHPT1, PI3, PIK3CD, PIK3CG, PIN1, PIP4K2A, PKN1, PLA2G2A, PNN, POGLUT2, POLD2, PON1, POU4F2, PRAM1, PRDM14, PRELID1, PREX2, PRKACA, PRKCE, PRKCQ, PRKCZ, PRKD2, PRKDC, PRL, PSMA4, PSMB1, PSMB2, PTEN, PTF1A, PTH, PTK2, PYDC1, PYROXD1, QPCT, RAB1B, RAB22A, RAB44, RAC1, RAP1B, RAP1GAP2, RASD2, RBM10, RBX1, RECQL5, RGCC, RGS9BP, RHOA, RHOU, RIMS3, RMP64, RNF146, RNF19A, ROBO1, ROCK2, RPGRIP1L, RPL10A, RPL22, RPL23A, RPL26, RPRD1A, RPS3, RPS6KB1, RPS7, RREB1, RRN3, RRP36, RRP7A, RUNDC1, RUNX2, RYR1, S100A10, S100A9, SATB2, SCARB2, SEMA3F, SEMA4A, SEMA5A, SEMA5B, SEMA6D, SERPINB13, SERPINB4, SERPINF1, SETMAR, SFTPD, SH3RF3, SHC1, SHH, SHLD2, SIAH2, SIN3A, SIRT2, SIX1, SLC11A1, SLC35D1, SLC40A1, SLC4A8, SLC8A3, SLPI, SMYD3, SNAI2, SNCA, SNX3, SOX18, SPARC, SRP72, SS18L2, SST, SSTR4, STAT3, STOML2, SUCLG1, SULT1A1, SYK, SYNGR3, SYT4, TARBP2, TAS2R41, TBC1D23, TBCD, TCTN1, TH, TIFA, TIMM10B, TIMM9, TLR4, TMEM38A, TMEM59, TMEM88, TMSB4Y, TNF, TNFRSF9, TNFSF9, TP53, TPX2, TRAF2, TRAPPC12, TRIB2, TRIB3, TRIP13, TRPM2, TRPM5, TSC1, TSPAN17, TXN2, TYMP, UBE2N, UBE2Q1, UFD1, UMOD, USF1, VAMP2, VIPAS39, WDPCP, WNK1, WNT1, WNT5A, WNT7B, WNT9A, XBP1, XPC, YWHAG, ZC3H8, ZDHHC13, ZNF830, ZP4
Column: bt-30-1-98-supple2.xlsx-GO_BP-Unnamed_266

Genes (500): ABCD4, ABL1, ABRACL, ADGRB1, ADIPOQ, ADIPOR1, ADRA2A, AGL, AHCY, AIP, AIRE, AKT2, ALG12, ALOX15, ANKRD13D, ANKRD6, ANPEP, ANXA2, ANXA4, AOC1, ARHGAP35, ARHGAP36, ARHGAP8, ARIH1, ARNT, ASAH1, ASIC1, ASPM, ATF3, ATF4, ATOH1, ATP1B1, ATP1B3, ATP6V0B, ATP6V0D1, ATP9B, ATR, AURKC, AWAT2, AXIN1, B4GALNT1, B4GALT5, B4GALT6, BAIAP2L1, BBS4, BCR, BDNF, BECN1, BEX3, BICDL1, BMPER, BOK, BRI3, BTRC, C15orf62, C1QBP, C1QTNF12, C2CD5, CACNA1E, CACNB3, CACNG1, CALM1, CAMK2B, CCDC22, CCL1, CCL19, CCL23, CCL3L1, CD200R1L, CD38, CDC25A, CDC25C, CDC50A, CDCA8, CEACAM1, CELA1, CELSR2, CEP152, CFC1, CFLAR, CFP, CHCHD10, CHORDC1, CHRD, CLDN6, CNTN2, COA5, CSF3, CTNNBIP1, CTSL, CUL4A, CXCL1, CXCR4, CYRIB, DAB2, DAB2IP, DALRD3, DBNL, DDX1, DDX21, DEFB131A, DEFB4A, DGKQ, DKK1, DLD, DLG4, DLG5, DLX1, DLX2, DNAI2, DNM2, DNMT1, DOCK10, DOCK2, DPEP1, DRC4, DRD3, DUSP16, DUSP7, DVL1, DYSF, E2F3, EDN1, EFNA5, EGR2, EIF3G, EIF4G2, ELANE, EML1, ENTPD5, EPB41L1, EPGN, EPHA2, EPM2A, ESR2, EXOC8, EXT1, EYA4, FABP1, FAF2, FAM20C, FAM3A, FAM9C, FAT4, FBP1, FBXO22, FBXO5, FGD6, FGF2, FGF4, FGG, FIS1, FLT3, FLT3LG, FMR1, FN3K, FOLR1, FOXA1, FOXD1, FOXN1, FYB1, GADL1, GAL, GATA4, GCNT2, GDNF, GHRL, GLI3, GLRX2, GMPS, GNB1, GNG5, GOLGA2, GOSR2, GPAM, GPD1L, GPR32, GPT2, GRIN2C, GRINA, GTPBP4, H1-10, H4C13, HACE1, HDAC8, HELT, HES1, HGF, HLA-DPA1, HOOK3, HOXA11, HPRT1, HRAS, HRG, HSPA6, HTR3A, HTRA4, HYAL1, HYAL2, ICAM1, IDO1, IFI27, IFNA2, IFNG, IFRD1, IGBP1, IGF1R, IGFBP1, IKBKG, IL10, IL1B, IL2RA, IL36RN, IL6, ILDR1, ILK, INPP5F, INSRR, IRAG2, IRAK1, IRS1, ISL1, ITGA1, ITGA3, ITGA8, ITGB1BP1, JAG1, JMJD6, JPH4, KANK1, KANK2, KCNB1, KCND3, KCNH2, KCNIP3, KCNMA1, KLF4, KMT2E, KRTAP4-11, LAMTOR2, LATS1, LCP2, LIMCH1, LIMS1, LOXL2, LSM14A, MANBA, MAP3K11, MAP3K12, MAP3K19, MAPK1, MARK2, MAS1, MCF2, MCTS1, MDFIC, MECP2, MEF2C, MESP1, MFAP1, MICAL1, MICU3, MID1, MLF1, MLXIPL, MPL, MPZL3, MRI1, MSX2, MYH10, MYOZ1, NAALADL2, NANOS2, NAP1L1, NCK1, NDUFS6, NEB, NEDD4, NEK2, NENF, NETO1, NF1, NFKB1, NGEF, NGF, NHERF1, NIN, NKX2-2, NLGN2, NME1, NOLC1, NOP53, NOTCH1, NPHP4, NPR1, NQO1, NR1H4, NR4A3, NR6A1, NRG2, NSD1, NTN1, NTRK3, NUP160, NUP205, OAS2, OR14A2, OR6B2, OR8H2, ORC1, OXCT1, P2RX3, P2RY6, PAK3, PARP14, PAXIP1, PCSK9, PDE4B, PDK2, PHGDH, PHOX2B, PHYH, PIAS1, PIK3CG, PINK1, PLA2G2A, PLA2G4A, PLEKHO1, PLK1, PM20D1, POLE, POLR2A, POU4F3, PPARA, PPP1R14B, PPP1R3F, PPP1R9A, PPP2R2A, PRKAR1B, PRKCZ, PRKN, PRKRA, PRLR, PROX1, PRR16, PRSS56, PSMA5, PSMB3, PSMD4, PSME4, PTGDR, PTH1R, PTK2, PTK2B, PTN, PTPN1, PTPRC, PYCARD, RAB11A, RAB11FIP5, RAB40A, RAG1, RANGRF, RAP1GAP2, RAP2A, RAPGEF2, RASL11B, RBFOX2, RC3H2, RCHY1, RECQL4, RECQL5, RICTOR, RIPK1, RNF8, ROR2, RPL23A, RPL24, RPL5, RPS15A, RPS3, RREB1, RRS1, RTP5, RYR2, SAFB2, SAR1B, SASH1, SCARB1, SCN1B, SCO1, SEC61A1, SEH1L, SEMA4A, SENP1, SERPINA1, SERPINB13, SERPINE1, SERPINI2, SET, SETD7, SETDB2, SETMAR, SGMS1, SH3GLB1, SHARPIN, SHOC2, SHOX2, SHROOM2, SIRT1, SKP1, SKP2, SLA, SLC2A7, SLC30A10, SLC6A1, SLC9A1, SLC9A8, SLX4, SMARCA4, SMPD1, SNCA, SOCS5, SPAG9, SPART, SPI1, SPN, SPSB4, SPTLC2, SRPRA, SRSF11, STAP1, STAT5A, STK36, STX7, SULT1A3, SV2B, SYT11, SYT17, SYTL4, TAS2R43, TBXA2R, TBXT, TCAF1, TCF15, TCF3, TECTA, TENM4, TERB2, TGFB1, TIMM13, TIPE3, TLR8, TMOD3, TNF, TNFRSF14, TNFRSF4, TOP2A, TP53BP1, TRAF6, TRAPPC2, TRIM27, TRIM37, TRIM46, TRIM58, TRIP4, TRPM4, TRPM8, TRPV1, TRPV2, TSC2, TSPO, TTPA, TXN, UBQLN4, UCN, UHRF1, USF2, VAV1, VPS11, VPS4A, WDR55, WDR72, WIPF3, WNT2B, WNT4, WNT5A, WNT8A, WNT9B, XRCC5, YWHAH, ZAP70, ZBTB1, ZC3H7B, ZC3HAV1, ZFP36L1, ZNF335, ZNF580, ZP3, ZRANB1
Column: bt-30-1-98-supple2.xlsx-GO_BP-Unnamed_267

Genes (491): ACSS1, ADIPOQ, ADIPOR1, ADSS2, AGTR1, AICDA, AIF1, AIM2, AKAP8L, ALDOC, ALK, ALOX15B, ALX3, AMBP, ANG, ANGPT4, ANKRD27, APEH, APOA1, APOBEC1, APPL1, AR, ARF1, ARHGAP21, ARHGAP39, ARHGAP4, ARL2, ASIP, ASPNAT, ASTE1, ATG12, ATM, ATP11B, ATP1B3, ATP6AP1, ATP6V0A2, AUTS2, AXIN2, B3GAT3, B4GALT5, BARX1, BCAR1, BIRC2, BMP4, BRK1, C5, CALR, CAMK1D, CAMTA1, CAPRIN2, CASP3, CCDC66, CCL2, CCL21, CCL5, CCN1, CCN2, CCN3, CD40, CD44, CD74, CDC25B, CDC7, CDK10, CDK12, CDK5R2, CDKL3, CENPV, CEP131, CFD, CHD7, CHSY3, CISD2, CLCA2, CLDN1, CNNM2, CNOT1, CNPPD1, COMMD9, COXFA4, CRADD, CRIPTO, CSNK2A1, CTNNA1, CTNNBIP1, CX3CL1, CXCL2, CXCL8, CXCR4, CYFIP1, CYP27B1, CYP7B1, DAPK3, DARS2, DAXX, DDX3X, DHODH, DLG4, DLG5, DLL4, DLX2, DLX3, DMD, DMRTA2, DND1, DNM1, DNMT1, DNMT3A, DOC2B, DOCK2, DOK1, DRC1, DRD2, DRG1, DVL2, DYRK1B, DYSF, E2F4, EBNA1BP2, EDNRB, EFCAB7, EFNA1, EFNB1, EIF2AK2, EIF3H, ELANE, EP300, EPB41L2, EPGN, EPHA2, EPM2AIP1, ERCC4, ERRFI1, ESR1, ESRRA, EXO1, EXOC1, EYA1, F11R, FBLN1, FBXL2, FBXO10, FBXO45, FBXO7, FGF18, FGF7, FGR, FIS1, FKBP4, FKRP, FLT3LG, FMO1, FMR1, FN1, FNDC4, FOXA2, FOXB1, FOXL2, FOXO4, FYN, FZD3, FZD5, GAP43, GATA1, GATA2, GATA6, GBA1, GCA, GCNT3, GDF7, GEMIN5, GFPT2, GFRAL, GGT1, GJA5, GLO1, GNB3, GNL3L, GOLPH3, GPC3, GPRC5B, GRIN2D, GRK4, GRM2, GSDME, GSK3B, GSTO1, GUCY2D, H4C7, HASPIN, HES1, HEY2, HEYL, HFE, HHEX, HIPK2, HLA-DPB1, HPGD, HSPA8, HSPB1, HSPD1, HTR3D, HTRA1, HYAL3, ICOS, ICOSLG, ID2, IDO1, IFNA2, IFNA4, IFNAR2, IGF1, IGF1R, IGF2, IL11, IL17D, IL1R1, IL21, IL36RN, IL4, ILKAP, ING1, INHBA, INO80, INSIG2, ITGA1, ITGA3, ITGA4, ITGA6, ITGB1BP1, ITPKA, JAG1, KAT2B, KCNE1, KCNE2, KCNJ2, KEL, KMT2B, KRT79, KYNU, LDLR, LOXL3, LRP1, LRP4, LSM2, LTA4H, MAD2L1, MAFA, MAOB, MAP3K5, MAPK1, MAPK3, MAPK9, MAPKAPK3, MAS1, MDFIC, MEA1, MEF2C, MID1IP1, MIF, MLKL, MNAT1, MOGAT3, MSH6, MSTO1, MTHFD1, MUC21, MUL1, MYADM, MYBL2, MYCBP, MYORG, MYOT, NAP1L2, NCF1, NDUFS8, NECTIN2, NEDD4, NEDD8, NF1, NFASC, NFATC2, NGRN, NIN, NKX3-1, NKX6-1, NLGN4X, NME2, NOS1, NOTCH1, NPHP1, NPNT, NR1H2, NR1I2, NRARP, NRCAM, NRXN1, NSD1, NSMF, NTSR1, NUDT9, NUP160, OGG1, OR52K1, OR56B4, OR6B2, OR8H3, ORC2, OXT, P2RX4, P2RY12, P3H1, PAM16, PAX2, PAX8, PCLAF, PCNA, PCNT, PCOLCE2, PDE4D, PDIA4, PDK3, PGC, PHYKPL, PI16, PI3, PILRA, PKD1, PLA2G5, PLAUR, PLCB1, PLCE1, PLEKHA1, PLEKHG2, POC1B, POLE2, POLR2B, PPARD, PPARG, PPM1F, PPP1R2B, PPP2R2B, PRDX2, PRKAA1, PRKAR2B, PRKD1, PRKDC, PROP1, PSMA6, PSMB2, PSMB4, PSMC3, PSME4, PTK2, PTPN11, PTPN2, PTPN22, PTPN23, PVRIG, PYCARD, RAB8A, RAB8B, RAC1, RANGRF, RARA, RDH14, RFLNB, RFTN1, RGPD6, RGS4, RHOBTB2, RIGI, RIMS1, RIMS2, RIPK2, RNASE3, RNASE7, RNF152, RPA4, RPL23, RPL24, RPL26, RPL7, RPS6KB1, RRM2B, RSU1, RUFY3, RYR3, S100A9, SBNO2, SCARA5, SCG2, SDCBP, SEC11C, SELENOT, SERPINB1, SERPINB7, SETD2, SETMAR, SHC1, SIK1, SLC24A2, SLC25A23, SLC26A5, SLC35E2B, SLC6A3, SLC7A13, SLC9A1, SLIT2, SMOC2, SMPD2, SMYD3, SNAP23, SNTA1, SOCS7, SOD1, SOX11, SPARC, SPART, SPIRE2, SPTY2D1, SQOR, SRC, SS18L2, SSR1, STAP1, STAT3, STAT5B, STBD1, SULT2B1, SULT4A1, SV2A, SYCP1, TAF1C, TAOK1, TAS2R31, TBC1D22B, TBX1, TBX6, TCAP, TCF25, TCF7, TDRD7, TEK, TEKT3, TEX10, TFB2M, THY1, TIFAB, TIGAR, TIMM10, TIMP1, TLR3, TM4SF1, TMEM38A, TNC, TNIP2, TOMM7, TOP2B, TP63, TP73, TPH1, TRAF2, TRIP11, TRMT1L, TRPM4, TSC22D3, TSHR, TSR2, TTBK1, TUBG2, TYROBP, UBQLN1, USP22, VCAM1, VEGFA, VPS54, VTI1A, WDR48, WIPF3, WNT6, WNT8B, WNT9A, XCL1, XK, YBX3, YWHAZ, YY1, ZC3H12A, ZFP36L2, ZFYVE1
Column: bt-30-1-98-supple2.xlsx-GO_BP-Unnamed_268

Genes (492): ABAT, ABHD5, ACCS, ACER2, ADCY4, ADGRB1, ADGRL3, ADIPOQ, AGER, AGFG1, AGO3, AIF1, ALCAM, AMOTL2, ANAPC15, ANK2, ANXA1, ANXA5, APOE, APPL1, ARHGAP35, ASH1L, ATP2B1, ATP5F1B, ATRX, AXIN1, B3GNT4, BAG5, BCL11B, BDKRB1, BMERB1, BMP6, BMP7, BMX, BRIP1, BRSK1, C5AR1, C6, CALCA, CCDC88B, CCL14, CCL3, CCNA2, CD22, CD34, CD40, CD9, CDC25C, CDK1, CITED1, CLDN9, CLEC16A, CLIC4, CLP1, CNEP1R1, COBL, COCH, COP1, CRIPTO3, CROT, CSNK2A2, CTDP1, CTSZ, CUL3, CUL4A, CXCL12, CXCL3, CXCR1, CYP24A1, DAAM1, DAB1, DAP3, DAXX, DCST1, DDO, DEPDC1, DEPTOR, DHX58, DIAPH2, DISC1, DLX5, DMD, DMPK, DMTN, DNM1, DNMT3B, DPEP1, DRAXIN, DRD3, DSCAM, DTX1, DUSP18, DUSP9, DVL3, DYNLRB1, DYNLT1, EDEM1, EFNB2, EGF, EIF2AK2, EIF3I, EIF4EBP2, EIF5, ELAVL1, ELMOD2, EML1, ENOPH1, EPB42, EPN2, ERCC6, ESRRB, ETFA, EZR, FADD, FAF2, FBH1, FBXO5, FBXO9, FCGR2B, FEZ2, FGD2, FGF16, FGF8, FKBP5, FLCN, FMO2, FMR1, FOLR2, FOXA3, FOXD3, FOXJ1, FSCN2, FZD5, GABRR3, GAK, GALR3, GATA2, GCH1, GDF1, GEMIN8, GFI1, GHRL, GIGYF2, GMNC, GNG3, GPHRB, GPR183, GPR33, GREM2, GRHL2, GRM1, GRM3, GRM6, GSN, GTF2H1, H2AX, H4C14, HAO1, HCRT, HCRTR1, HELB, HGS, HIC1, HLA-DQA1, HMHB1, HOMER1, HOMER3, HRH4, HSD17B12, HSD3B1, HSF1, HSP90AA1, HSPB1, HSPE1, HSPG2, HYAL1, HYCC1, ICAM1, ID1, IDNK, IFIT5, IFNA5, IFNB1, IFNG, IGFBP1, IGSF9, IHO1, IL12A, IL1RAP, IL1RAPL2, IL4R, ILK, ING1, ING2, INHBB, INPP5K, IRF1, IST1, ITCH, ITGA2, ITGB1, ITGB8, ITPKA, ITPR2, JADE2, JCHAIN, KCNIP4, KCNJ10, KCNQ1, KCNU1, KIF3B, KISS1, KLRK1, KREMEN2, LAMP3, LAT, LCP2, LDLRAP1, LEMD3, LEP, LGALS3, LIMCH1, LMF2, LRP2, LRP5, LRRC4B, LTF, LYPD8, MACROD1, MADD, MAGEF1, MAGI2, MAIP1, MAP2K1, MAP3K9, MAPK14, MAPK3, MARK2, MB, MCEMP1, MCTP2, MEAF6, MED1, MET, METTL3, MGAT4C, MKRN1, MLC1, MLH1, MMP28, MOS, MRPL2, MSTN, MT3, MTOR, MYBPC1, MYH9, MYO1G, MYOCD, MYOD1, MZB1, NANOS2, NAPA, NBL1, NBR1, NCF1, NCKAP1L, NCOA5, NDUFA9, NDUFS3, NDUFV2, NEDD4L, NEK2, NEUROD6, NEUROG1, NFE2L2, NFKBID, NHEJ1, NIBAN2, NIN, NKX6-1, NLN, NLRP6, NME1, NME2, NME3, NMNAT3, NMT1, NODAL, NOG, NOS3, NOX1, NPHP1, NR1D1, NRG1, NRXN1, NSD1, NTRK3, NUP43, OBSL1, OPA1, OPRD1, OR10J1, OR2V2, OR52I1, OR52K1, OR5T3, ORC4, OTUD4, OTUD7A, P2RX1, P2RX5, PAPSS2, PARN, PARVB, PAX6, PCDHB1, PDE2A, PDGFD, PDK4, PFN2, PGLYRP4, PHACTR1, PHB1, PIP4K2C, PKP1, PLCB1, PLCE1, PLCG2, PLSCR1, PLXND1, PMPCA, POFUT1, POLD4, POLG, POLM, POLR2C, POLR3K, PPARA, PPEF1, PPP1R14C, PPP2R1A, PPP2R2C, PRKACA, PRKD1, PRKRA, PRLR, PROP1, PROX1, PSEN1, PSMA7, PSMB3, PSMB5, PSMD10, PSMD5, PTBP2, PTH, PTK2, PYHIN1, RAB11A, RAB15, RAB21, RAB26, RAC2, RAC3, RAMAC, RAN, RARA, RARB, RBSN, REC8, RGPD2, RHOBTB3, RILP, RIMS2, RIOK2, RIPK1, RNASE6, RNF43, ROR2, RPL26, RPL27, RPL7A, RPS7, RRAS, RTN4R, S100A10, SAA1, SACS, SAMD5, SCN1B, SDCBP, SELENOK, SERP1, SERPINA4, SERPINF2, SETMAR, SGTB, SH3RF2, SHQ1, SLC25A14, SLC25A20, SLC27A1, SLC39A3, SLC39A6, SLC8B1, SLC9B1, SMAD2, SMAD3, SMG6, SNCB, SNTB1, SOX2, SPDEF, SPEN, SPP1, SPRR1A, SPRY4, SPTBN1, SPTSSB, SRC, SRD5A1, SSR2, ST8SIA6, STAB1, STAP1, STAT6, STIMATE, STK3, STYX, SULT2A1, SVIP, SYBU, TAF1B, TAF4B, TARM1, TAS2R45, TBC1D4, TCAF1, TEC, TENM4, TENT4B, TERF2IP, THBS1, TIMM9, TIMP2, TMEM109, TMEM120B, TMEM80, TMSB10, TMSB4X, TNFRSF11B, TNFRSF12A, TNRC6C, TOX, TP53, TP53INP2, TPCN1, TPD52L1, TRH, TRIB3, TRIM11, TRIP11, TRPM2, TRPM7, TSPAN6, TSSK1B, UBE2Z, UCP2, UNG, URI1, UVRAG, VDR, VPS18, VPS28, VPS4B, VTCN1, WDR91, WNT7B, WNT9B, WWC1, XRCC1, XRCC6, YTHDF2, ZEB1, ZFAT, ZIC1, ZMYND10, ZNF385A, ZNF516, ZNF580, ZNF622
Column: bt-30-1-98-supple2.xlsx-GO_BP-Unnamed_269

Genes (488): ABHD1, ACER2, ACP4, ACSM2B, ACTR3C, ACVRL1, ADGRA2, ADGRB1, ADGRE2, ADRB2, AGER, AGO4, AGRP, AGT, AHI1, AK3, AKAP6, AKTIP, ALKAL1, ALOX12B, AMBN, AMH, ANAPC2, ANK3, ANXA2, ANXA8, APLP2, APOD, APP, ARF1, ARFGAP1, ARL6IP1, ARRB1, ASCL1, ATAD1, ATAD5, ATCAY, ATL1, ATP23, ATP5F1A, ATP6V1G2, BACE2, BAD, BAG3, BCL2, BDKRB2, BEND6, BIRC3, BMP6, BMP7, BOP1, BSPRY, BTK, BTNL8, C9, CACNB3, CACTIN, CALCR, CAMK2G, CAMKMT, CAMSAP3, CBLC, CCL1, CCL18, CCL19, CCL2, CCL3L1, CCNA1, CCND3, CCNH, CCT8L2, CD244, CD28, CD93, CDK5R1, CDKL3, CER1, CFLAR, CHMP2A, CHMP4A, CHMP4C, CHPF, CHST6, CLDN18, CLOCK, CNOT1, CNOT4, CRADD, CROT, CSE1L, CSNK1A1, CSRP3, CTAGE9, CTNNB1, CUL7, CX3CR1, CXCR2, CYP26A1, CYP26B1, DAG1, DCDC1, DENND4C, DHX9, DLD, DLX6, DMPK, DMTN, DNAJC10, DNM2, DOCK5, DPH5, DPP4, DR1, DRAXIN, DUSP1, DVL1, DYRK1A, ECM1, ECSCR, EEA1, EFNB3, EGFR, EIF3J, ELANE, ELF4, EMD, EMP2, EPB41L3, EPGN, EPHA4, ERN1, ESRRG, ETFB, EVL, EZH2, EZR, FBH1, FBXO30, FBXO4, FBXO6, FBXW11, FEZ1, FGF19, FGF20, FGF9, FLT4, FMO3, FMR1, FOLR3, FOXB1, FOXE3, FOXP1, FUCA1, FZD1, FZD4, FZD5, GABRR3, GAPDH, GAPVD1, GATA2, GATA3, GBX1, GCSAM, GDF2, GGT1, GINS1, GNAS, GOT1, GREB1L, GRM2, GSK3A, GSTM2, GSTP1, GTF2H2, GTF2I, H2AB3, H2AC21, HAVCR2, HCRTR1, HDAC9, HEG1, HELZ2, HERPUD1, HGF, HHEX, HIF3A, HIPK2, HIVEP1, HLA-DQA2, HOMER2, HORMAD1, HSD3B2, HSF1, HSP90AB1, HTR3D, IARS1, IBSP, ID1, ID2, IFNA6, IFT22, IGFBP2, IGSF22, IL12B, IL1RAPL2, IL1RN, IL33, IL36B, IL5, ING2, INHBA, INPP5D, INPPL1, INTS10, IQGAP1, IRGM, IST1, ITGA2, ITGA9, ITM2C, ITPKA, JAK2, JUNB, KANK1, KCNF1, KCNJ10, KCNK3, KDM1A, KIF1A, KIF26A, KIF3C, KITLG, KLF3, KLHDC8B, KMT2E, KNG1, LEP, LEPR, LHX5, LIMK1, LIN28B, LIN7A, LMOD3, LRP5, LRRK1, LYN, LYRM7, LZTR1, MACROH2A1, MALRD1, MAP2K2, MAP3K10, MAP3K20, MAPK11, MAPK9, MAPKAPK3, MARCKS, MARVELD3, MBP, MECR, MID1IP1, MITF, MKRN2, MKS1, MPC1, MRE11, MRPL4, MSH2, MYBPC2, MYEF2, MYH10, MYLIP, MYOG, MYOM2, MYOT, NAT1, NCAPG2, NCK1, NDST1, NDUFV3, NEDD4, NEDD9, NF1, NF2, NIPBL, NKD2, NLGN2, NME2, NME4, NME8, NNAT, NOTCH1, NPAS4, NPC1, NR1H4, NR2F2, NR5A2, NR6A1, NRL, NRP2, NSG1, NSMF, NTNG1, NTS, NUP155, OCRL, ODAD1, OGT, OLR1, OPN4, OPRM1, OR13C9, OR51D1, OR52I1, OR5T1, ORC5, P2RX3, P2RX7, P3H1, PAF1, PAK1IP1, PAPSS1, PDCD4, PDE3A, PDE4D, PDGFA, PDGFC, PDK4, PDPK1, PELI1, PHF24, PI16, PIK3CB, PIM3, PKP2, PLA2G7, PLEKHG2, PLET1, PLSCR1, PLTP, PMAIP1, PMPCA, POLH, POLR2D, PON1, PPARD, PPARG, PPFIA1, PPID, PPP1R12A, PPP1R35, PPP2R3A, PRKCB, PRKCD, PRNP, PROM2, PSAP, PSMB1, PSMB4, PSMB6, PSMD7, PTHLH, PTPN11, PTPN2, PTPN22, PTPN23, PTPRC, RAB11FIP1, RAB26, RAC1, RAC3, RASA1, RASSF2, RB1, RBPMS2, RBX1, RELA, RELN, RHNO1, RIMBP3B, RNF187, RNF19A, RNF215, RPH3AL, RPL11, RPL14, RPL27, RPL30, RRAD, RTN4, RUNX2, SAA1, SAMD14, SATB2, SCRIB, SELE, SELENOK, SEMA7A, SERINC5, SERPINB5, SERPINB9, SERPINE1, SERPING1, SETDB2, SF3B2, SFPQ, SIK2, SIRT1, SIRT2, SIX1, SIX3, SKI, SLC11A1, SLC23A2, SLC25A22, SLC30A8, SLC39A2, SLC5A12, SLC6A3, SLIT2, SMAD3, SMCHD1, SMPD3, SNAI2, SNCA, SNX33, SNX9, SOCS6, SOD1, SOX4, SPAG11A, SPINK1, SPRED1, SPRR1B, SRC, SRD5A1, SSR3, STAR, STAT3, STEAP2, STK4, SULT1A3, SULT1A4, SUMF2, SUPT6H, TACSTD2, TARBP2, TAS2R46, TAX1BP3, TBX21, TERT, TFPI, THBS3, TIMM8B, TMBIM6, TNF, TNFRSF10B, TNFSF11, TNIP2, TOM1L2, TPR, TRAF2, TRAK1, TRIB3, TRIP13, TRPC1, TRPV1, TRPV2, TRPV4, TSLIG3B, TSPO, TSSK6, TUBGCP4, TUT4, TWIST1, TXN, U2AF1, USF1, VAV1, VPS35, WDR19, WNT11, WT1, XBP1, XRCC3, ZC3H12A, ZDHHC17, ZNF675
Column: bt-30-1-98-supple2.xlsx-GO_BP-Unnamed_270

Genes (489): ABCC8, ACSL4, ACSL5, ACTR5, ACTR8, ACVRL1, ADAM17, ADGRB2, ADGRE1, ADGRG3, ADIPOQ, ADRA2B, AGER, AGRN, AGTR2, AIP, AKIRIN1, AKR1D1, ALAS1, ALOX15, ALS2, AMN1, ANGPTL4, ANOS1, ANXA1, AP3B1, APLN, APOC1, ARF1, ARHGAP24, ARL6IP1, ARRB1, ATP13A2, ATP1A1, ATP1A2, ATP2A1, ATP2A2, ATP5F1C, ATP6V0A1, ATP6V1D, ATP7A, AURKA, B2M, B4GALT1, BAG2, BAK1, BARD1, BEND3, BIRC7, BNIP3, BRCA1, C1QA, C6orf89, CA13, CAB39, CACNA1C, CACYBP, CADM4, CALCA, CALM1, CALM2, CAMTA1, CAPZA3, CARD10, CCL2, CCL21, CCL24, CCL3, CCL4, CD34, CD38, CDC6, CDK1, CDKL5, CELSR1, CELSR3, CHMP2A, CHST13, CLEC4C, COMMD1, CRTC1, CSNK1D, CTTN, CXCR5, CYLD, CYP26B1, CYP27A1, DAB2IP, DAGLA, DAZAP1, DCN, DDIT4, DEDD2, DGKQ, DKK1, DLG1, DMAP1, DMRT1, DNA2, DNAJC27, DNM2, DNMT1, DPYSL2, DRD1, DSPP, DUSP3, DVL2, DYNAP, EBF2, EEF2K, EFNA1, EIF2AK4, EMD, EMX1, EPHA1, EPHA8, ERI1, ESR1, ESRP2, ETS1, EVL, EXOSC3, FAM89B, FAS, FBXO5, FBXW9, FGD6, FGF10, FGF21, FGFBP1, FKBP6, FMO4, FMR1, FOS, FOXH1, FOXJ1, FUT3, FZD5, FZD7, GABRR3, GALNT14, GALR1, GAS1, GATA1, GATA3, GBA1, GBP1, GBX2, GGT1, GHRL, GHSR, GORASP1, GP1BA, GPLD1, GPT2, GRAMD1C, GRM3, GRM5, GRWD1, GSK3B, GTF2H3, GZMA, HACD1, HCRTR2, HEYL, HIF1A, HIP1, HIVEP3, HLA-DQB1, HMGB1, HNRNPC, HNRNPM, HSF2, HSPA1A, HSPA5, HSPD1, HYAL1, HYAL2, HYAL3, ID1, ID3, IFNA7, IFNG, IGF1, IGFBP5, IGFBP7, IL10, IL13, IL2, IL20RB, IL26, IL36A, IL5RA, IL6, INHBA, INS, INSIG2, IQSEC3, ITGA3, ITGA8, ITGAV, ITGB1, ITM2A, JAK3, JCAD, KAT2A, KCNG1, KCNMA1, KCTD6, KDM1A, KIF18B, KIF20B, KIF3B, KIF5A, KLF4, KLHL17, KLHL25, KLK5, KMO, KREMEN1, LARP1, LAX1, LCA5L, LEMD2, LEPROT, LGALS9, LHX1, LIME1, LINGO1, LMX1A, LRRC32, LRRC8E, LYN, LYZ, MAP2K1, MAP3K11, MAP3K15, MARK2, MDH1, MDM2, METTL17, METTL3, MGA, MKS1, MLLT3, MMP3, MPC2, MRM3, MRPL57, MRPS7, MRTFB, MST1R, MSTN, MTDH, MUC20, MVB12A, MVD, MYB, MYBPC3, MYLK3, MYO7A, NCDN, NCKIPSD, NDC1, NDFIP1, NEDD9, NEK1, NF2, NFATC4, NIN, NKD2, NLRX1, NMB, NOG, NOS1AP, NOTCH1, NOTCH2, NPC1, NPHP3, NPHS1, NPSR1, NR2F1, NRG1, NRP1, NSF, NSMF, NT5E, NTF4, NUBP1, NUP93, ODF2, OR13D1, OR51D1, OR8K1, OVOL1, OXA1L, OXTR, P2RX1, P2RX4, P2RY1, PACSIN3, PAFAH1B1, PARG, PARS2, PCSK7, PDE3B, PDE6A, PDGFB, PDK1, PDX1, PF4, PICK1, PIK3CB, PINK1, PIWIL3, PLCB1, PLCG2, PML, POLR2A, POLR2E, PON3, PPARG, PPM1A, PPP1R3E, PRDX2, PRKACB, PRKCA, PRKCE, PRKD2, PRNP, PSD, PSEN1, PSMB5, PSMB7, PSMD8, PTAFR, PTCH1, PTPA, PTPN11, PTPN6, PTPRJ, PYCARD, PYHIN1, RAB18, RAB3A, RAB8B, RAC2, RAG1, RAN, RASA1, RBFOX1, RBL1, RBM25, RBPJ, RCHY1, RDX, REM1, REN, REST, RGCC, RHBDF1, RMP64, RNF14, RNF8, ROCK2, RPL26, RPL27A, RPL30, RPL39, RTN4R, RTN4RL2, RUSC1, RYR2, S100A8, S1PR1, SAMD4A, SAR1A, SEMA3E, SERINC5, SERPINB6, SESN2, SETD2, SETD3, SH3GL3, SIPA1L1, SKI, SLC11A1, SLC23A1, SLC26A3, SLC2A8, SLC34A1, SLC35B2, SLC44A4, SLC5A8, SLC8B1, SLC9A1, SLCO1C1, SLIT3, SLITRK3, SLPI, SLURP1, SMAD2, SMAD4, SMARCB1, SMG6, SNAI2, SNRNP27, SNW1, SOX9, SPHK1, SPRR2A, SRC, SRI, SRSF9, ST8SIA6, STAT1, STAT5B, STK11, STK39, STX3, SUN1, SUN2, SYMPK, SYNJ1, SYT11, SYT9, TAB3, TAS2R30, TATDN2, TBL1XR1, TCIM, TCP11, TECRL, TESPA1, TGFBR1, TGFBR3, THBD, THY1, TINAGL1, TLR9, TM7SF2, TMED9, TMEM161A, TMEM237, TMT1A, TNFAIP3, TNFRSF12A, TRA2B, TRAF6, TREML4, TRIM72, TRMT61B, TRPV1, TSC22D3, TSPAN12, TSPYL4, TTK, TWIST1, TXLNA, UBA52, UBAC2, UBE2A, UHRF1, ULK1, UNC13A, USP13, USP30, USP44, VASP, VAX2, VCAM1, VNN1, VPS41, WNT1, WNT11, WNT16, WNT2B, WNT3A, WWTR1, XCL2, XPO1, XRCC5, YES1, ZC3H12A, ZC3H12C, ZEB2, ZFPM2, ZKSCAN3, ZPR1
Column: bt-30-1-98-supple2.xlsx-GO_BP-Unnamed_271

Genes (493): ABCA12, ACD, ACKR4, ACO1, ACP4, ACSM4, ADGRB1, ADIPOQ, AFP, AGER, AICDA, AKAP17A, AKIRIN1, AKR1C2, ANKRD2, ANXA2, AP3D1, APLF, APLNR, APOB, APOH, APPL1, APRT, ARC, ARHGAP18, ARMC8, ARRB1, ARRB2, ARSA, ASIC1, ATF4, ATOH1, ATP1A2, BAAT, BABAM1, BAD, BAX, BCAR3, BCHE, BIRC3, BLZF1, BMP2, CACNG5, CALM1, CAMK2N2, CAMSAP2, CAV1, CBLC, CBR4, CCL19, CCL25, CCL5, CCN1, CCNA2, CCNB1, CCNI2, CCR10, CD276, CD28, CD58, CD63, CDC34, CDC42, CDC42SE1, CDHR2, CDKL3, CELSR2, CENPL, CENPV, CEP290, CFLAR, CHID1, CHST11, CIAO2A, CLDN1, CLEC4E, CNKSR3, COMMD1, COMMD3, COQ3, COX7A2L, CPLANE1, CPTP, CRTC1, CSNK2B, CTAGE1, CTSG, CTTN, CUL7, CX3CL1, CYCS, CYP26B1, CYP27B1, DAP, DCN, DDAH1, DEFB104B, DEPDC1B, DHX36, DKK1, DLG2, DLG5, DNA2, DNAJB1, DND1, DNER, DNMT1, DNMT3A, DPYSL3, DRAXIN, DRD1, DRD2, DRG1, DUSP1, DVL3, DYDC2, DYNC1H1, EGR1, EMC10, EME1, EMX2, EN1, ENPEP, EPB41L5, EPHA3, EPHX1, EPN1, ERFE, ERO1A, ERRFI1, ETFDH, ETS1, ETS2, EXOSC1, FBXO4, FBXO45, FBXO7, FBXW4, FGF12, FGF13, FGF23, FGFR1, FKTN, FMO5, FOSB, FOXC1, FOXF1, FOXM1, FUT5, FYB2, FZD3, FZD5, FZD8, G6PC1, GAB2, GALNT1, GAPDH, GAS2, GATA6, GCG, GDF9, GHR, GHRHR, GLI3, GMFB, GNL3, GPAM, GPR183, GRIN1, GRK4, GRM4, GSK3A, GSTM2, GSTP1, GTF2H4, H1-7, HAND1, HBEGF, HCFC1, HCK, HDAC7, HEY1, HEYL, HIF1A, HIP1, HLA-DQB2, HMGB1, HMGCLL1, HMX1, HNRNPU, HOOK3, HSD17B12, HSPA1B, HTT, ICAM1, ID1, IFNA8, IFNGR1, IFNL1, IFT140, IGF2, IL13, IL15, IL1B, IL21, IL27RA, IL2RA, IL36RN, IL6, IL6R, INPP5D, INPP5K, INSR, ISG15, ITGA4, ITGA6, ITGB2, ITGB5, JUP, KAT2A, KCNH1, KCNN4, KDM1A, KEL, KIF5B, KLHL22, KLK5, KRIT1, LAMTOR1, LARP1, LCE3A, LCP2, LHX6, LIMD1, LIMK1, LRFN1, LRIT3, MAD2L1BP, MAFB, MAFG, MAGED1, MAGI2, MAP3K5, MAP3K7, MAPK3, MAPK8IP3, MAPKAPK5, MARK2, MCTP2, MCUB, MDH2, MDM4, MMAA, MMACHC, MMP8, MMP9, MOV10, MPC2, MRPS2, MT3, MTHFD1L, MTOR, MUL1, MVK, MYH6, MYO18A, NANOS2, NAPRT, NAT10, NCAM1, NCK1, NCOR1, NDE1, NEK2, NFE2L2, NFKB1, NKX2-1, NLGN1, NME5, NME9, NOCT, NOS2, NPM1, NPPA, NRCAM, NSD2, NTF4, NTRK2, NUCKS1, NUP62, OBSCN, OCRL, OPHN1, OR52A5, OR5M9, OTUD4, OTULIN, OXA1L, P2RX1, P2RX3, P2RX5, P2RX7, P2RY2, PAFAH1B1, PALLD, PAOX, PARP14, PCDHGA8, PDE3B, PDE4A, PDGFD, PDGFRA, PDK2, PDZK1, PHACTR1, PHF23, PHPT1, PIH1D1, PIK3CG, PIK3R1, PNP, POLR2B, POLR2F, PPP1R1B, PPP2R5A, PRELID1, PRICKLE1, PRKACG, PRKAG3, PRKCE, PRKCG, PROX1, PSEN1, PSMA1, PSMB2, PSMB6, PSMB8, PSMD9, PTEN, PTK2B, PTPN11, PTPRA, PTX3, RAB5A, RAE1, RANBP2, RANBP6, RBL2, RBM4B, RBP4, RELA, REST, RIPOR1, RNF125, RORB, RPL27, RPL27A, RPL28, RPS19, RRP8, RRS1, RTN4RL2, RWDD1, S100A1, S100A9, S1PR3, SART1, SCGB3A1, SDHAF2, SEMA4C, SERPINE2, SFRP4, SH3KBP1, SH3RF2, SHANK3, SHH, SHISA7, SHOX2, SHTN1, SIRT1, SKIL, SLC12A6, SLC35B3, SLC37A1, SLC9A4, SLF2, SLPI, SMAD1, SMAD3, SMAD4, SMARCA4, SMARCC1, SMG1, SMPDL3B, SMYD3, SNAP29, SNCA, SNCB, SNX10, SOD1, SOX10, SOX17, SPATA31C1, SPIRE1, SPOPL, SPRR2B, SPX, SRD5A3, SRF, SRMS, SS18L1, STAT3, STAT6, STOML3, STX18, STYXL1, SULF1, SULT1E1, SUMO3, SYK, SYT1, SYVN1, TAB3, TAC1, TAF1, TAPT1, TAS2R19, TBK1, TBXT, TCAF1, TDRKH, TEKT2, TGFB1, TH, THBS1, TIAM1, TIPARP, TIPIN, TLR9, TM7SF3, TNF, TNFRSF12A, TNFRSF1B, TNFSF18, TNIP3, TPT1, TRADD, TREM2, TRIM27, TRIM58, TRIM67, TRMT112, TRPM3, TRPM5, TRPV2, TRPV4, TSG101, TSSK6, UBB, UBE2B, UBL5, UBQLN3, UBR2, UBR5, UFL1, USP17L2, USP22, USP34, UTP25, VAMP2, VCP, VCX, VPS13C, VSIG1, VWC2, WASF1, WDR62, WEE1, WFDC5, WNT2B, WNT3A, WNT7A, WNT9B, WWC1, XBP1, XCL1, YARS1, YWHAB, YWHAE, ZAP70, ZC3H12A, ZFP36L1, ZNF207
Column: bt-30-1-98-supple2.xlsx-GO_BP-Unnamed_272

Genes (479): ABCB1, ACTB, ACTR3C, ACVR1, ACVRL1, ADAM17, ADAMTS1, ADAP2, ADGRG3, ADRB3, AGER, AGTR1, AIDA, AKR1C2, ALPK1, AMH, ANGPT1, ANGPT4, ANKRD1, ANXA1, ANXA3, AP3M1, APBB1, APOC2, APP, AQP11, AR, AREG, ARG1, ARHGAP27, ARHGEF10, ARHGEF5, ARRB2, ARSB, ASPM, ATG5, ATM, ATP1A3, ATP2A2, ATP2B1, ATP5F1B, ATP6AP1, ATP6V1B1, BAG3, BBS1, BCL2, BCL6, BID, BMP4, BMP8A, BPY2B, BRIP1, BRSK2, BTK, C1QA, C1QBP, C2CD2L, C5, CACNA1B, CACNA1C, CACNA2D2, CACNG4, CALB1, CALM1, CALM3, CALR, CARMIL2, CAV1, CAV2, CCL19, CCL21, CCL7, CCM2, CCN3, CCNA1, CCNYL1, CD81, CD9, CDC42SE2, CHD6, CHMP1A, CHMP2A, CHMP5, CHRNA6, CIAO1, CLEC4D, CLIC4, CLSTN3, CNTN2, COL28A1, COP1, COPS7B, CRB3, CRCP, CREB3L1, CREB3L2, CTNNB1, CUL3, CX3CL1, CXCL12, CYLD, CYP51A1, DAPK1, DDRGK1, DHX33, DLG3, DLL1, DLX3, DNAJA1, DNASE2, DNM2, DNMT3B, DOT1L, DRD1, DRD3, DRD5, DUSP11, DUSP6, DYRK1A, ECM1, EDN1, EEF2K, EIF4A3, ELP2, EML4, EMX2, ENG, ENPP2, ENSA, EPHA5, EPRS1, EREG, ESPNL, ETFBKMT, ETV1, F2, FARP2, FASLG, FBXO3, FGFR1, FGFR2, FIG4, FKBP1A, FLCN, FLRT3, FMOD, FMR1, FNBP1L, FNTA, FOLR1, FOXA1, FOXC2, FOXE1, FSHR, FUT6, FUZ, FYCO1, FZD9, GADD45A, GAL3ST4, GALNS, GALNT2, GAS6, GBA1, GBP1, GCG, GCGR, GCNT2, GDF10, GDF9, GEN1, GHSR, GJB3, GNAQ, GPR68, GPRC5B, GRIN2A, GRM5, GRM6, GSK3B, GSX1, GTF2I, GZMA, HAMP, HAND2, HAO2, HAS2, HCK, HDDC2, HEXB, HK1, HLA-DRA, HMGB2, HMGCR, HNRNPA1, HSPB1, HSPG2, HTRA2, IDI1, IFNA10, IFNGR2, IFT88, IGF1, IKBKE, IL13RA2, IL16, IL17D, IL1A, IL1B, IL1RN, IL33, IL6R, IL6ST, INPPL1, IRF5, ITGA5, ITGB3, JAK2, JMJD8, KANK1, KAT2A, KCNC2, KCNIP4, KCTD11, KDM6A, KEL, KIF5C, KISS1, KNDC1, LCE3B, LEMD3, LEP, LIPM, LRRC61, LRRC8E, LRRN1, LRRTM2, MAFG, MAN2A1, MAPK8, MAPK8IP2, MAPT, MAVS, ME1, MECOM, MECP2, MED1, MEGF8, MET, MNAT1, MOS, MPHOSPH8, MPP2, MRPL58, MSH2, MSTN, MTCP1, MYH7, MYLIP, MYO5A, NCBP1, NCK2, NCKAP1L, NCOR2, NCS1, NDN, NDUFAF2, NEFH, NEFL, NEK3, NGDN, NGF, NIPBL, NKX6-2, NLRP6, NMB, NONO, NOP14, NQO2, NTF3, NTRK1, NTRK3, NUMA1, NUP62, OGDH, OR51B6, OR52A5, OR5M10, OXSR1, P2RX4, P2RX7, P2RY1, P2RY12, PAFAH2, PAM16, PARP10, PAXIP1, PBX1, PDE4D, PDGFRA, PDK3, PECAM1, PFKFB2, PHETA1, PHOX2B, PHYH, PICK1, PIH1D1, PIWIL1, PKD1, PLAA, PLCL2, PLEK2, PODXL2, POLR2C, POLR2G, POR, PPARA, PPEF2, PPM1B, PPP1CA, PPP1R35, PPT2, PRAM1, PRDX1, PRKAR1A, PRKCB, PRKCZ, PRKD2, PRKN, PROM1, PRPF39, PSEN1, PSKH1, PSMA2, PSMB3, PSMB7, PSMB9, PSMD10, PTCH1, PTGIS, PTPN11, PTPRC, PTPRE, PTPRN, PTTG1IP, PUM2, PURB, PYCARD, RAB12, RAB24, RAB27A, RAB35, RAB5A, RAN, RARA, RASIP1, RBM15, RBM3, RBPMS, RBPMS2, RECQL5, REST, RGS4, RIMS1, RNF167, RPL28, RPL29, RPL35A, RPL38, RRP9, RSL1D1, RUFY4, S100A7, SAR1A, SASH1, SASH3, SCARA3, SCN1B, SDR16C5, SEC16A, SEC61A1, SEMA5A, SERPINB8, SETX, SFTPD, SGMS1, SGMS2, SH3BP5, SHC2, SHISA9, SIRT1, SIRT4, SLC25A12, SLC25A19, SLC26A5, SLC29A1, SLC38A11, SLC38A2, SLC40A1, SLC45A3, SLC9A8, SLF1, SMAD2, SMAD3, SMAD5, SMG5, SNCA, SNX19, SOD1, SOD2, SOSTDC1, SOX18, SPAST, SPN, SPRR2D, SPRTN, SRC, SSTR2, ST7L, STARD5, STAT3, STAT6, SULT2A1, SUMO2, SUPT6H, SWAP70, SYDE2, SYT4, TANC1, TAS2R20, TEK, TFPT, TGFBR1, TGFBR2, THNSL2, THOC1, TIE1, TIPARP, TLE6, TMEM38B, TNFRSF12A, TNFRSF25, TNFSF11, TNKS, TP53, TRAF3, TRPV1, TSPO, TTC28, TUT4, TWSG1, UBC, UBE2J1, UBE2T, UBR1, UGT2B7, UNC13D, USP7, USP8, VAMP7, VPS11, WAPL, WNT9A, WNT9B, WRAP73, WT1, XBP1, XKR8, XPO6, YBX3, YTHDC2, YWHAG, ZBTB16, ZC3HAV1, ZFAND1, ZFP36L2, ZFPM2, ZNF365
Column: bt-30-1-98-supple2.xlsx-GO_BP-Unnamed_273

Paper: PMC8724844 (part 83 of 138)
